Paper: PMC8099798
Gene lists read by software from the paper's tables and supplementary files (Rummagene). Names were converted to human gene symbols, whatever the organism studied; row order is not kept.

Column: 439_2020_2254_MOESM1_ESM.docx-3-Gene
Caption: Supplementary file1 (DOCX 4813 KB)
Genes (45): ADGRA3 ANAPC4 BRCA1 BRCA2 CCDC149 CCKAR CLRN2 DCAF16 DHX15 EPCAM FAM184B GBA3 GOLGA4 IFI35 KCNIP4 KCNK12 LAP3 LCORL LGI2 LRRFIP2 MED28 MLH1 MSH2 N4BP2L1 NBR1 NCAPG PACRGL PCDH7 PI4K2B PPARGC1A QDPR RBPJ RND2 RPL27 SEL1L3 SEPSECS SLC34A2 SLIT2 SMIM20 SOD3 STIM2 TBC1D19 TMEM106A VAT1 ZCCHC4
